Paper: PMC7600741
Gene lists read by software from the paper's tables and supplementary files (Rummagene). Names were converted to human gene symbols, whatever the organism studied; row order is not kept.

Column: cancers-12-02755.nxml--Ca
Caption: alterations in the expression of Ca2+ signaling proteins is summarized in Table 3 and **Table 4**  Ca2+-signaling genes under or overexpressed in human HCC tissueCa2+ channels and transporters in plasma membraneCACNA1HTRPC6TRPM2TRPV2TRPV4Ca2+ channels and transporters in endoplasmic reticulumSERCA2Ca2+ channels and transporters in mitochondriaCa2+-binding proteinsNCS1CAB39
Genes (8): ATP2A2, CAB39, CACNA1H, NCS1, TRPC6, TRPM2, TRPV2, TRPV4
